Paper: PMC7308584
Source: Rummagene, which extracts columns of genes from supplementary tables. Genes are given as human symbols even where the study used another organism, and not in the table's order.

Column: Data_Sheet_1.docx-0-Gene
Caption: 4.72E-10; Table 5. In this GSMR model, we used 59, 79 and 79 SNPs (**Supplementary Table S1**)  Click here for additional data file
Genes (49): ABCC9, ABCG1, ACYP2, AKAP12, ALDH4A1, ANKRD26, BRI3BP, CADM1, CCN4, CELF2, CNTN4, COL14A1, CSMD1, DGKG, DLG2, DNMT3A, EHF, EMCN, EMILIN2, FARP2, FRZB, GLP1R, HPCAL1, IMPA2, ITGA9, JAZF1, KSR2, LMBR1, MBOAT1, MEGF9, MICAL1, MMD, MYO1D, MYO3B, NDEL1, OSMR, PAX5, PGC, PXDNL, RIMBP2, SLC7A2, SPDL1, SSBP2, SV2B, TACC2, TAX1BP1, TMEM132C, TSPEAR, ZMIZ1

Column: Data_Sheet_1.docx-1-Stat_and_CpG
Caption: 4.72E-10; Table 5. In this GSMR model, we used 59, 79 and 79 SNPs (**Supplementary Table S1**)  Click here for additional data file
Genes (55): ABCA1, ABCG1, ACADS, ADK, AKAP12, ALAS2, APOC4, ARMH4, ARPC5, BST1, C10orf67, CD96, CINP, CUZD1, DMTN, ELOVL6, EPS8, FAM117A, IGF2R, IK, ITGAL, KAT2B, LANCL3, LEKR1, MEF2C, MERTK, MICAL2, MT4, MYLIP, MYO7B, NDNF, PAFAH2, PLA2G15, PML, PPTC7, PRRX1, PSIP1, PTGES3, PZP, RAET1E, REPS2, RSU1, SELENBP1, SELP, SETD2, SLC15A4, SPECC1, SPINDOC, SPTB, SQLE, SREBF1, SVIL, TAPT1, TTLL4, ULK2

Column: Data_Sheet_1.docx-1-CpG_and_Ins
Caption: 4.72E-10; Table 5. In this GSMR model, we used 59, 79 and 79 SNPs (**Supplementary Table S1**)  Click here for additional data file
Genes (53): ABCA1, ABCA13, ABCG1, ACSL1, AKAP12, ALDH1A1, ATXN2L, BST2, CDK6, CILP, CPT1A, CREB5, DEFA4, DNAAF11, DPP4, EPS8, FANCD2, FCRL1, FN1, GZMB, HAVCR2, HLA-DPB1, HP, ICOSLG, IGF2R, IL18R1, KAT2B, MAPK6, MARK1, MYLIP, NDUFAF5, NFIB, NIBAN1, PDGFC, PFKFB2, PLXDC2, PRDM5, SAP30BP, SELENBP1, SERPINB10, SLC16A9, SLC22A15, SRD5A3, SREBF1, STXBP3, TAF5L, TMEM160, TMTC2, TRPV4, TTLL4, UBXN7, UHRF2, VCAN

Column: Data_Sheet_1.docx-1-CpG_and_Glu
Caption: 4.72E-10; Table 5. In this GSMR model, we used 59, 79 and 79 SNPs (**Supplementary Table S1**)  Click here for additional data file
Genes (36): ABCA1, ABCG1, ACBD3, ACSL1, AGA, ANO1, ATXN2L, B4GALT5, BAIAP3, CACNA1D, CPT1A, DIPK1A, FLYWCH1, FN1, GOLPH3L, GSTP1, HMCES, HVCN1, IL17REL, KCNH7, LDLR, MARK1, MMP8, NUF2, PFKFB2, PPWD1, QPCT, RTCA, SENP2, SERPINA1, SPTB, TDP1, TFEC, VCAN, ZBBX, ZNF496

Column: Data_Sheet_1.docx-2-Gene
Caption: 4.72E-10; Table 5. In this GSMR model, we used 59, 79 and 79 SNPs (**Supplementary Table S1**)  Click here for additional data file
Genes (14): ABCA1, ABCG1, AKAP12, ALAS2, BST1, CINP, IGF2R, KAT2B, MICAL2, MYLIP, SELENBP1, SQLE, ST6GALNAC4, TTLL4

Column: Data_Sheet_1.docx-3-Gene
Caption: 4.72E-10; Table 5. In this GSMR model, we used 59, 79 and 79 SNPs (**Supplementary Table S1**)  Click here for additional data file
Genes (5): ABCA1, ABCG1, IL17REL, MEF2C, SELENBP1
